Gene lists read by software from the paper's tables and supplementary files (Rummagene). Names were converted to human gene symbols, whatever the organism studied; row order is not kept.

Genes (17): RPS15, RPS23, RPS16, RPS25, RPS26, RPS17, RPS27, RPS29, PSMD1, RPS24, RPS5, RPS13, RPS21, RPS28, RPS18, RPS19, RPS20
Column: v1.xml-Table_1-No

Paper: PMC13723111
